Paper: PMC3706484
Gene lists read by software from the paper's tables and supplementary files (Rummagene). Names were converted to human gene symbols, whatever the organism studied; row order is not kept.

Column: pone.0067870.s004.xls-LIMMA_ADH1-ID
Caption: in the different passages [Analysis and data available are provided at Text S1, and **Table S2**]  Microarray gene expression analysis. (XLS)  Click here for additional data file
Genes (142): EEIG2, RASIP1, RGS2, DIRAS1, MBOAT1, FN1, FADS1, VWF, SYBU, ELOVL6, FAP, NTRK2, BTNL9, MYOC, CD34, TBX3, SUSD3, MIEF1, ARHGAP15, ACKR1, PSG8, KLRG1, PPP1R14A, MEST, SFPQ, SAP130, KIF26A, HRC, HSD17B11, CTSF, CHL1, LETM1, MTDH, FZD2, GIMAP2, TACC1, EMCN, ATP9A, LRG1, EZR, ST6GALNAC3, GCNT3, FCN1, SH3BGRL2, GBP4, RPS3, CHD1L, STAT1, CDH11, ZNF366, IFNGR1, BEX5, ALDH1B1, TBC1D10C, ARRDC2, FGGY, LY6K, ARMCX2, GSDME, LMO7, RPLP0, SCN4A, PIK3R3, LRATD2, STMN2, RGS6, GOT2, SKIC3, SDC1, CCRL2, LIFR, SPNS2, RAB32, GBP2, SPRY1, MX1, TM4SF1, RCAN2, NRG2, GLDN, HBA1, FAM107A, NEK6, DIRAS3, TOX4, COL1A2, PRAG1, CD248, SCGN, ZSCAN18, TCAP, FOXM1, GGTA1, PPP2R1B, HYCC1, LIMK1, PIK3C2B, OTUD4, LPAR6, RCSD1, ALPK2, CLCN3, SMARCAD1, CFB, HBB, DIPK2B, CDYL, FAXDC2, GPC6, CFH, SELENBP1, SMG8, ADGRF5, OTUD5, ARMC9, IARS1, SCG5, LAT2, GIMAP1, ARID5A, RGL3, CHRDL1, GPIHBP1, TIMP4, CXXC4, EIF5B, TNMD, TPM4, ARHGDIB, CLEC14A, CENPO, CIRBP, FOCAD, ARHGEF16, NPY1R, DHX32, FAM117A, JAM2, XAF1, CLEC3B, RNF8, PTX3

Column: pone.0067870.s004.xls-LIMMA_ADH3-ID
Caption: in the different passages [Analysis and data available are provided at Text S1, and **Table S2**]  Microarray gene expression analysis. (XLS)  Click here for additional data file
Genes (209): ASF1A, POMC, TRUB2, GPBAR1, PAPPA, GGTA1, NHERF1, PPP2R3A, LPAR6, RGS6, ANXA11, SH3BGR, RAB13, TEFM, PPIAL4A, TIMMDC1, EIF3L, NUDT21, ESPNL, SCN4A, CLEC14A, CD14, PLCG2, SCG5, BEX5, FMO2, STAT1, CASP6, EPRS1, FYN, RGL3, TMEM138, JAM2, ARRDC2, TRIM7, TIMP3, LAT2, LANCL1, TCF15, GBP2, NR2F2, MIF, GPT2, NTRK2, ECHDC1, MTDH, GFOD1, RASL10A, SLC29A1, EPAS1, METTL13, ZNF423, ARID5A, EHBP1, PYCR1, CCRL2, SAFB2, TIMP4, ACTR1A, STOX2, PDHB, DUSP11, RPL27A, RCSD1, OAZ2, PDE4DIP, SH3BGRL2, PIK3C2B, ADGRF5, LITAF, THEMIS2, FAM107A, GOLM1, TYW3, CCDC77, P2RY14, RPS10, MRPL15, GLDN, KLHL21, DAB2, ST6GALNAC3, NPAS2, RGS16, SLC67A1, TNFRSF14, RAD54B, SNRPG, HMGA2, B2M, ESD, GIMAP7, RBM18, HRC, LRRC15, SELENBP1, PRAG1, MRPS12, SLC2A8, KCNK2, SCGN, WDHD1, HBA1, NPY1R, MNS1, LRG1, NREP, MRPL57, TMEM177, KHDC1, EFHD2, PDIA5, ARHGEF16, SPRY1, NFKB1, VWF, TACC1, ADAMTSL3, IL1R2, EEIG2, TXNDC9, CFH, VPS26C, BTNL9, EZR, TM4SF1, CIAO2A, DIPK2B, NRG1, NRG2, HBEGF, KLRG1, KIF26A, WSB2, ZNF366, TPM4, STOM, ARHGDIB, DCBLD2, CRYZL1, LY6K, RASIP1, SNRNP27, PIK3R3, RFC1, IL10RA, CTSA, TNMD, HIKESHI, CHL1, ALDH1A1, HLA-DQA1, ARHGAP4, TBC1D10C, BTF3, ARHGAP15, NDUFB6, TCAP, CD34, ACAT2, GBP4, IFT25, UROS, RAD50, PPP1R7, DCAF7, PIGY, RRAS2, SPNS2, COX7A2L, SPHK2, RAB32, PODXL, EMCN, ZNF777, SCARF1, HLA-DRB1, ECSCR, TMED10, ATF3, MBOAT1, YWHAQ, NCOA1, HBB, TCEA1, RAD18, NLN, HLA-DMA, FCN1, GPIHBP1, AIMP2, CAMKK2, PKD1L2, COX11, MRPL13, GIMAP1, MYOC, CCL2, PPP1R14A, F13A1, GLO1, UBE2K, DAAM2, SEPHS2, BAIAP2, CLMP, ALDH1B1, CXXC4, RNASE1

Column: pone.0067870.s004.xls-LIMMA_ADH5-ID
Caption: in the different passages [Analysis and data available are provided at Text S1, and **Table S2**]  Microarray gene expression analysis. (XLS)  Click here for additional data file
Genes (357): ZNF366, CDH4, STOX2, MCAM, ALDH7A1, PTEN, PTPRM, ACKR1, RGS17, KLF2, ECSCR, BBS12, ARHGAP18, JCAD, ST6GALNAC3, SNX13, CAMKK2, SPHK2, TYMS, ABRAXAS1, USP6NL, TXNL4A, PPP1R16B, TMEM237, WHRN, HSBP1, FAM107A, NOS2, GFOD1, GGTA1, NUDT11, CCDC136, TTC9C, SLC2A8, SNUPN, SEC22A, WASF1, APOE, EVA1A, ADRB2, SNRNP25, TNFRSF8, IDH1, FOLR2, GXYLT2, FADD, PFN2, PLAAT3, JAM2, GPIHBP1, POLR3H, FMO2, VAPA, MSH3, ZNF423, PODXL, LAIR1, CCDC88B, EMCN, SCARF1, ALDH1A1, MOCOS, SLC67A2, DUSP22, DECR1, NEDD9, CXXC4, GIMAP7, DLL1, ITGA9, GBP4, SAR1B, CCL13, HS3ST3B1, STEAP1, SYNC, DIPK2B, PAPPA, RNF144B, ARHGDIB, MYOC, LPAR6, MMS19, HOXA4, CFAP68, HOXB4, MRPS16, MSMO1, HPF1, SCN4A, CDH2, EFHD2, WNK1, PEX11B, HYAL3, RGS5, MME, ASRGL1, MEAK7, SLC38A10, EHD4, ATF3, TCF15, MITD1, ZNF689, GREM1, AMACR, SH3BGRL2, PDIA5, KCNMB4, GZMB, PRDM11, TIMMDC1, APCDD1L, LRG1, UBD, PIK3R3, LRRC20, IFT38, CHST6, ITSN1, FCN1, MMP16, RAPGEF3, TIMP4, TTC32, RPS10, ZNF598, MSANTD4, THBS1, MYO15B, CCL2, GIMAP1, ZNF84, PDE1B, TAF10, TACC1, FAM117A, OLFM1, PREX1, SPON1, NEDD8, SPG11, SPRY1, DENND1A, RCSD1, NF2, UQCRH, GBP5, VWF, ING1, MIF, SLC35A2, IER5, GBP2, PDE4DIP, NTRK2, NPY1R, INSIG2, FTH1, TRIM7, SLC2A3, SFT2D2, HBB, PIM3, KCNMA1, CFH, CT55, TOX4, TC2N, FGGY, HLA-DPB1, HLA-F, TALDO1, RPP38, IL13, B4GALT1, NFIB, IKBIP, CD163L1, CLIP4, RPL22L1, SSU72, TM4SF1, ADGRG1, SKIC3, SYNE1, GLDN, RAP2B, SIX4, HLA-DRB5, CCRL2, ZSCAN18, LARGE1, ZDHHC24, FAS, NOSIP, LITAF, ZFAND5, CDKN2B, P2RY14, MGLL, F13A1, GDNF, MTRES1, HRC, CD14, BBC3, CHL1, CEP68, HAUS1, ANKRD49, HACD1, B2M, LRRC32, OGG1, KIF26A, PPP1R14A, IGF1, MAT2B, TBC1D10C, RILPL2, GON7, LRATD2, PML, CHEK1, HLA-DRB1, RET, ARHGAP4, CEP19, ZDHHC12, KLF6, RNF181, HSD11B2, NRG2, PRSS23, ME1, HCLS1, BASP1, GPC6, CIBAR1, RPS14, VAT1, ADGRF5, REXO2, IDH3G, HLA-DQA1, SEMA5B, ABI3, RGS2, HBA1, IRX3, FAM110D, C18orf21, HBEGF, TTC8, EPAS1, XAF1, CISD1, KLRG1, GPBAR1, BAG2, CLDN5, IL1R2, KDELR2, MR1, MRPL13, ARHGAP15, ZNF576, MBOAT1, RGL3, RAD50, TNMD, CD33, MRPL39, FGF2, SYBU, THEMIS2, ADAMTSL3, CHCHD1, SORCS2, RASIP1, TATDN3, BTNL9, MAP3K8, STXBP5, LYN, RGS16, RAB3B, CD99, PLXNA2, RGS6, KDSR, NOP53, PIK3C2B, HLA-DMA, RPGR, HNMT, SPNS2, GID4, RRAS2, ACAT2, TLE5, SPARC, EPOR, IL10RA, XPOT, ARHGEF16, CLEC14A, RAB35, RPLP0, GTPBP3, B9D1, GET1, RIPK2, STAT5A, SLC15A3, GTF2IRD2, MTDH, ETS2, PDCD2, MOCS2, ARID5A, LOXL2, PRDX5, NUP37, ITGAE, PPCDC, ZNF627, APOBR, GRIA3, COPS5, MX1, TNFRSF12A, ARMCX2, ZNF425, PLEKHG3, RNASE1, MMP1, CREG1, RTN3, FHIP1B, CD34, EEF1B2, SCGN, C1orf115, SERHL2, HDAC2, OAT, ZCCHC9, MTHFD1L, IRX5, NEK6, WNT6, PRXL2A, CFL2, SLC27A5

Column: pone.0067870.s004.xls-Significant_in_all_conditions-ID
Caption: in the different passages [Analysis and data available are provided at Text S1, and **Table S2**]  Microarray gene expression analysis. (XLS)  Click here for additional data file
Genes (56): SPRY1, MYOC, ADGRF5, GGTA1, VWF, MTDH, TACC1, TM4SF1, JAM2, CLEC14A, ST6GALNAC3, ZNF366, HRC, TIMP4, NTRK2, RGL3, ARHGEF16, RGS6, BTNL9, GIMAP1, KLRG1, KIF26A, SH3BGRL2, CD34, DIPK2B, CXXC4, PIK3R3, GBP4, HBA1, PIK3C2B, ARHGAP15, HBB, GPIHBP1, TBC1D10C, FAM107A, CHL1, SPNS2, NPY1R, LRG1, CCRL2, ARID5A, EMCN, CFH, ARHGDIB, SCGN, TNMD, SCN4A, PPP1R14A, RASIP1, NRG2, FCN1, GLDN, GBP2, MBOAT1, LPAR6, RCSD1
